Gene lists read by software from the paper's tables and supplementary files (Rummagene). Names were converted to human gene symbols, whatever the organism studied; row order is not kept.

Genes (19): QSER1, UBALD1, MTCH1, PRMT2, NEIL1, ZNF652, CYP7B1, CAMK2G, SNRPB2, TAF1B, TMEM119, KLF17, SIRAL2, OR7C1, MGRN1, MAN2C1, MRPL42, SMC1B, PLAGL1
Column: medi-97-e0043-s001.docx-1-
Caption: Supplemental Digital Content

Genes (11): SOCS6, GRIN2B, ATP2C2, ADGB, EML6, IQCE, RYR1, PTPRM, ABTB3, PROZ, MELTF
Column: medi-97-e0043-s001.docx-2-Nearby_Genes
Caption: Supplemental Digital Content

Genes (14): ADGB, GRIN2B, DICER1, YTHDC2, ANO6, NT5C3A, PROZ, SOCS6, RYR1, IQCE, SH3TC1, EML6, RNASE11, MELTF
Column: medi-97-e0043-s001.docx-3-
Caption: Supplemental Digital Content

Paper: PMC5851764
